Paper: PMC12658114 (part 1 of 2)
Source: Rummagene, which extracts columns of genes from supplementary tables. Genes are given as human symbols even where the study used another organism, and not in the table's order.

Column: 41467_2025_65547_MOESM5_ESM.xlsx-P-body-genesymbol; 41467_2025_65547_MOESM13_ESM.xlsx-Fig3b-SYMBOL_match
Genes (68): HNRNPU, DHX9, EIF4A3, STRBP, AGO1, STAU2, MCM7, LSM14A, XRCC6, MOV10, EDC4, EFTUD2, DHX30, MYO1C, DCP1B, ATAD3A, NUMA1, HSPA2, TOP2B, ILF2, UPF1, SYNCRIP, HNRNPR, RPF2, LSM14B, ZC3HAV1, SMC1A, MEX3A, DCP1A, RBMX, ELAVL1, SMC3, XRCC5, NOL6, IGF2BP3, RBM28, PUM1, LMNB2, SPTAN1, MSI1, DDX21, ILF3, SF3B1, ELAVL2, DDX27, AGO2, SLC25A6, FAM120A, MYH10, BAZ1B, GTPBP4, NCBP1, SPTBN1, FABP5, NKRF, ZCCHC3, EIF4ENIF1, DCP2, LMNB1, DHX15, DDX6, RPS3, SLC25A5, KIF23, HNRNPC, TOP2A, PUF60, HNRNPM

Column: 41467_2025_65547_MOESM5_ESM.xlsx-SG-genesymbol
Genes (22): PUM2, EIF2S1, G3BP1, PRRC2C, FMR1, CAPRIN1, MAPT, CIRBP, DDX6, LSM14A, C9orf72, USP10, G3BP2, DYNC1H1, CSDE1, UBAP2L, TIA1, YTHDF2, YTHDF3, PRKAA1, DDX3X, ATXN2L

Column: 41467_2025_65547_MOESM5_ESM.xlsx-Ribo-genesymbol
Genes (104): TBL3, NOL9, LYAR, GTPBP10, DDX21, ERI3, LSG1, RPL10, FTSJ3, METTL17, DDX3X, ERCC2, ERI1, DCAF13, WDR12, FASTKD2, DDX28, PRKDC, RPL26L1, MYBBP1A, ERAL1, PDCD11, MRPS2, SURF6, NOP2, RPS12, EIF5B, WBP11, RPS3A, TRAF7, NOB1, NOA1, RPS21, MRPL44, EXOSC2, WDR74, DROSHA, MTG2, RPP30, SBDS, FBL, RPS19BP1, EXOSC8, NOC2L, RPSA, TSR1, RAN, RSL1D1, POP4, NPM1, RPL38, GLUL, GAR1, RPF2, RPL7, MAK16, DHX30, EIF4A3, MDN1, HEATR3, XRN2, EXOSC9, XPO1, NLE1, RPS27L, NOP14, AFG2A, DDX27, GTPBP4, NOLC1, MRPS7, DHX29, ISG20L2, UTP14A, METTL5, RIOK2, NOL6, FRG1, PA2G4, TRMT112, EXOSC1, RPS19, RPLP0, SART1, PWP1, NGRN, RPP38, C1QBP, EXOSC6, RPS15A, MRPL20, DIS3, MRTO4, RPS9, EXOSC10, EXOSC3, PNO1, TMA16, YTHDF2, BYSL, RPUSD4, NOP9, XRCC5, AATF

Column: 41467_2025_65547_MOESM5_ESM.xlsx-Mito-genesymbol
Genes (251): MTCH2, TOMM70, AFG3L2, TFAM, ATP7A, TIMM8A, SPG7, AIFM2, POLG2, FOXRED1, NDUFS7, MTFP1, MT-ND6, YME1L1, SLC25A4, HSPD1, NDUFAF7, TIMM10, TOMM7, CHCHD6, NDUFA11, PRKAA1, RALA, NDUFA1, TOMM5, NDUFB8, NDUFB1, GABARAPL2, CXADR, PARL, BNIP3L, RHOT1, MPV17, TMEM126B, MLLT11, APOO, COX17, LYRM2, TIMM44, MIPEP, COX20, NDUFS3, ARMCX3, GBA1, MT-ND5, ATAD3B, MTFR1L, MT-ND4, NDUFAF1, NMT1, PHB1, LONP1, WDR45, MARCHF5, TOMM6, VPS35, NDUFA9, NDUFA12, NDUFS1, MFN1, DDHD1, FAM162A, TOMM40L, CHCHD3, PLD6, STOML2, NDUFA3, PARP1, PITRM1, CERT1, NPEPPS, NDUFS8, TIMM17B, CYRIB, SSBP1, RRM2B, OXA1L, FKBP8, SURF1, ROMO1, PHB2, NDUFB10, AGK, COX14, SLC25A46, CNTNAP1, AIFM1, SLIRP, GCLC, ECSIT, NDUFB11, OPA1, RALBP1, NDUFB7, MICOS13, PLEC, LYRM7, TIGAR, MT-ND1, MAPT, TMEM11, PSMD10, PUM2, HDAC6, TOMM40, SLC30A9, TRAK1, AKT3, VAT1, VDAC1, SHARPIN, NDUFAF6, SLC25A6, HSD17B10, MFN2, TIMM21, RAB3A, ATP5F1D, ATPAF2, BCAP31, IMMT, VPS13A, VPS13C, HTT, NDUFB9, ARIH2, CNP, WASF1, NECTIN2, SAMM50, COX7A2L, UQCC3, ATG12, MYO19, UQCRFS1, CCAR2, TOP3A, NDUFAF3, TOMM34, NIPSNAP2, HSPA4, MT-ND2, HSP90AA1, GDAP1, CLUH, HIP1R, ATG3, COA3, NDUFS5, DNAJC11, FBXO7, HUWE1, NDUFB4, BAK1, SOD2, MAN2A1, ARMC1, TWNK, TFRC, NDUFA2, POLG, SQSTM1, MTFR2, NDUFS4, LRBA, HIGD1A, CTTN, GRPEL1, MCU, MUL1, TIMM29, NDUFC2, UQCC2, ENDOG, PRDX3, DNM1L, ARFIP2, MFF, COX7A2, TOMM20, WIPI2, RHOT2, HSPA1A, HMGCL, ACAA2, BAX, NDUFA8, GHITM, TIMM9, NDUFA5, SH3GLB1, SIRT5, MTX2, MAP1LC3A, DNA2, NDUFA13, ATF2, ULK3, BAG4, HSPA9, LETM1, PLSCR3, SAE1, MTX3, MTX1, SLC25A5, SUPV3L1, LIG3, PARK7, SNCA, NDUFA6, NOA1, MAP1LC3B, PMPCA, TMEM126A, CSNK2A2, MGME1, SNX7, NDUFC1, GGCT, PGAM5, PPIF, SLC25A33, CHCHD2, TMEM70, GPX1, APOOL, OPTN, VDAC2, WDR45B, NDUFB3, LMAN1, NDUFA10, DMAC2, HIGD2A, TIMM23, NDUFB5, TIMM10B, NDUFS2, TIMM22, PNPT1, TOMM22, NDUFAB1, INF2, ATAD3A, AP3B1, CLU, ACAD9, NDUFB6, MICOS10, CAMKK2

Column: 41467_2025_65547_MOESM8_ESM.xlsx-pcDNA3_1-CTRL1-Unnamed_3
Genes (640): PPP6R3, NTPCR, APEX1, EIF3I, RPH3AL, STOML2, RPL19, UBE2N, TUBB, RPL18, STMN1, IMPA1, RPS14, CEP152, RCC2, EEF1G, H1-0, RPL28, PIN1, LUC7L2, SSRP1, YARS1, RPS5, DNAJA2, RNPS1, SMC4, PDCD6IP, RPL32, SPTBN5, RPLP2, RAN, PPM1G, MARCKS, MAGOH, CAND1, HNRNPH1, THRAP3, RPS9, NBEA, RPS16, IPO5, ABCE1, MCM7, ARRB1, ACTR1A, H4C1, CPSF6, CA2, S100A8, HNRNPL, EXOC3L4, ETF1, RAB11A, ZZZ3, ADGRL2, HNRNPAB, PDCD5, EIF3B, PSPC1, RARS1, AHCY, RNPEP, ACAT1, RPL5, ZFHX2, SSB, ANXA6, UBE2K, LMNA, IGF2BP1, TPI1, EIF4G1, HSPA8, COX5A, PTPRQ, GSTP1, RPL29, LAMA1, ARHGEF17, PPA1, GAPDH, DNAJC8, RPS26, ALDH18A1, USP39, EIF4A3, PSMC5, CCT4, PSMA7, TIMP4, DGKK, ATP5PO, NAE1, PDIA3, ATAD3A, RPS20, HNRNPDL, DNPH1, NDUFAF7, RPL30, RPS23, PSRC1, CCDC180, PKM, CBX3, RPS3A, RPSA, MAGEB2, RAC2, FASN, ECHS1, RMND1, RAP1B, HSP90AB1, GPC2, VEPH1, XIRP1, GDI2, EPM2A, PSMA2, SEPTIN7, LONP1, CCT5, MCTS1, SERPINH1, MACROH2A1, PA2G4, PLCZ1, PSMB7, PFKL, LRP6, C1QBP, G2E3, SMC1A, PFN1, DLD, CDY2B, ARG1, CALU, FEN1, TTN, RPS15A, VDAC3, AMBP, YWHAG, FUBP1, ACTR3, VDAC2, LSM7, RPS6, ENO1, SNU13, EIF3C, NOS1, ZNF609, EIF4EBP2, PRDX4, MRPL12, SF3B6, HSPA6, RPL24, PTPA, DYNC1H1, DDT, RPL36, RPS7, RPS25, CBR1, IARS1, GNB2, LDHB, HINT1, VCL, FKBP1A, CABLES1, CDC37, NONO, SAE1, NACA, DDX1, SORD, HNRNPUL1, P4HB, RPS2, RPL36A-HNRNPH2, SET, RFC2, GCNT7, PSIP1, MARCKSL1, DDX3X, PSMB3, DCD, STK25, RPS27, PSPH, MYG1, ETFB, DDX20, HBA1, MT-ND5, PTMS, RPS11, PLEKHA7, SPTBN1, TLN1, GGCT, ANXA5, ABHD10, DFFA, MCM3, CSE1L, TRAPPC9, RPL10A, NTF3, H1-4, FARSA, PTGES3, SCN8A, PSAT1, COX6C, UBE2L3, NAP1L1, PTPRB, FBL, MAP4, PRPS1, SPICE1, PABPN1, EIF2S1, SFPQ, HARS1, ESCO2, PMP2, SSBP1, RPL13, HNRNPA1, DARS1, ATP11C, PRDX1, UCHL1, MBNL1, RBBP7, TAGLN2, CENPV, CKB, FAT3, CKMT1A, CUL4B, MAT2A, PPFIA1, TUBAL3, PPP1CB, ANP32B, EIF6, SNRPB, COX6B1, PRKDC, SRSF4, CEP131, RAB5C, A2M, OLA1, H1-2, FOXK2, SUMO3, SRM, PHPT1, SRSF3, RPA2, SERBP1, PGM1, RPL9, PGAM5, PDIA4, NDUFS1, COX4I1, KIFC3, CFAP46, PSMA4, GDI1, ACIN1, PDHA1, HSPA9, CANX, NPM1, FLNA, GJA10, EIF2S3, LRPPRC, COX17, TMPO, RACK1, TAS2R42, CHORDC1, PGD, PTBP1, EEF1D, SF3A1, NUCB2, CS, SLC11A2, MIA2, TCP1, EIF3A, SACS, EIF3H, BCLAF1, FAM50B, NUDC, HNRNPM, RPL27A, TBCA, SOD1, PSMA3, GSS, RPS19, XPO1, LAP3, MTHFD1, JPT1, H2BC17, NCOA5, UQCRC1, HADHB, HNRNPA0, GTF2I, WDR48, EIF1AX, HNRNPH3, PDIA6, RPS12, H2AZ2, RPL6, HSD17B10, TNPO2, RPS3, TPR, DHX15, RPS21, EEF1A1, ELAVL1, TOP2A, SRSF8, H3-3B, TIMCC, PSMD10, MDH2, PCBP1, RPL11, CIRBP, ITIH2, NME1-NME2, ACTN4, CCT2, PABPC1, ILF2, SLC25A3, EIF3M, NUTF2, PRPF19, XRCC6, HMGB2, IMPDH2, SNRPD3, PGK1, RPS27A, HMGN1, HSPD1, DHX9, TAF1B, ALDH9A1, RPL39, HPRT1, SF3A2, KHSRP, COPA, RAPGEF2, ATP2A1, KLK13, MAPK1, SRSF10, RBMX, CCT7, PCBP3, DDX5, ANXA2, RBM14, RDX, ACTC1, RPS28, SRSF2, SLC25A11, PRMT1, RPL27, RPL26, CBX5, PIN4, VPS29, EIF5A, RPL37A, ERH, ATP5F1A, HSPA1A, RTRAF, TRMT61B, HNRNPR, RPL7A, ATP1A1, DCTPP1, PSMD11, RBM39, AHSG, RAB1B, CDK1, NOP56, RPLP0, AVIL, H2BC15, RPLP1, TRIM28, HS3ST6, YWHAB, ALDOA, EIF3G, CFL1, ARF1, HSPA5, RPL14, YWHAQ, EPB41L2, ARF4, PEDS1-UBE2V1, TPM3, NASP, CARM1, SNRPF, SSH1, TUFM, CHMP5, TMED9, BOLA2B, DGKD, TIMM13, PSMC1, EIF3F, PSMB6, SNX6, PRPF8, SUPT16H, ETFA, EEF1B2, RPL15, ATP2B1, LMNB1, SLC25A5, CLPP, HSP90AA1, PARK7, RPRD1B, NAA50, NTN4, DIS3, EIF4H, SHMT2, HAT1, EIF3L, PATJ, PSMC6, PNP, RPS17, DLAT, G3BP2, EIF2AK2, YWHAH, CAD, MYBBP1A, DDX17, MOS, FSIP2, MLPH, AK2, RPL7, SLC45A4, RPS13, SNRPD2, RPS8, PCNA, RBM8A, RAB7A, SRP72, ALDH7A1, RANBP1, WDR82, ADSS2, ARHGDIA, UBE2M, EIF4G3, MSH2, CLTC, BTF3L4, HNRNPD, ESD, RPL34, TARDBP, CAPZB, UBA1, SBDS, SF3B1, RPL12, NIPBL, SAR1B, RBFOX2, ATP5F1B, SRSF9, NAMPT, PPP1CC, EZR, U2AF2, PSMD12, SRRT, CTTN, CTH, HNRNPU, TGM3, NUDT5, RUVBL2, DSTN, AARS1, APRT, PHGDH, MSN, PEBP1, RAD9B, TXN, ST13, GPI, H1-10, NIPSNAP1, HSP90B1, MCM5, MATR3, RALGAPA2, TSLIG3C, RPS24, UBE2D3, CFAP47, RCC1, SNRNP200, MIF, TAF15, CLTA, FABP5, RPL22, TUBA1B, EWSR1, SNRPB2, ADAR, DDX6, SF3B2, TUBB4B, RPL23A, PHB2, CSF2RB, XRCC5, DNHD1, TRPM3, ATG16L1, MYL6, HRNR, H2AC15, SFXN1, RANGAP1, DEK, NCAPG, TCEA1, LMNB2, METAP1, GNL3, NRXN3, DSG1, GART, RPL13A, PRSS3, BDH2, LDHA, USP5, BZW1, TMSB10, SNRPD1, PPIA, MDH1, NAXE, PLS3, STIP1, GALNT13, GLO1, G3BP1, PSMD14, RPN1, YWHAZ, SLC25A6, KDM1B, NUMA1, USP15, CALM3, PPIB, MYH9, ODAD4, VIM, SARS1, CSAD, ANKS4B, HNRNPA2B1, LETM1, SNRPC, PSMA6, PRDX6, COLEC11, YBX1, ZNF334, PRDX5, TKT, RPL35A, SUMO1, MNMIP1, GNB4, PRPF40A, SNRPG, SYNCRIP, GRHPR, SPTAN1, TCF7L2, RPL10, SAFB, NPHP1, ZFC3H1, PLIN3, RPS18, HSD17B4

Column: 41467_2025_65547_MOESM8_ESM.xlsx-pcDNA3_1-CTRL2-Unnamed_3
Genes (338): TRIM28, CBX3, SNRPD2, DDX3Y, RPS3, UBQLN1, RPS23, SRSF2, RPH3AL, TUBA1B, H4C11, PSMD10, RPS15A, SLC25A5, MAPRE1, NOP56, PPA1, H2AC15, P4HB, CCT2, SRSF8, CCKBR, CKMT1A, KLK13, TRIM75, DARS1, HMGB2, ANP32E, ENO1, RPLP0, RANBP1, XRCC5, ANKHD1, SLC25A11, DBI, HYPK, HINT1, LDHA, RACK1, SERBP1, PRKAR2B, SRP14, RPLP2, USP32, GSTP1, RPL32, MLPH, VDAC2, RPS28, RIMKLB, GRHPR, IMPDH2, ACLY, TMSB10, PHGDH, HPRT1, DCD, RPL13, FLNC, LMNB1, TTC3, EIF2S3B, RAN, FMR1, PAICS, H1-4, RPS7, PCBP1, HNRNPU, HADHA, EIF3A, S100A8, SEPTIN9, SFXN1, HSP90AB1, PKP1, GNL3, RPL15, ZNF26, DSG1, ECH1, MBNL1, PSAT1, SLC7A11, RAB11A, JUP, LRPPRC, RUVBL1, PFN1, RPS3A, MAP2, TMEM63C, RPL18, SMC1A, MCTS1, HNRNPH1, PHB1, SPTBN1, RPL3, YWHAZ, HBA1, DNAJA4, ACIN1, UTRN, PSMB3, TKT, SLC25A20, APRT, CFL1, MDH2, CDC37, PGAM1, GCN1, MYL6, DLG5, UBA2, CEBPZOS, SPATA7, PYCR2, YBX1, DSP, MYH14, TMEM200C, ETV2, DST, RPL9, SHMT2, CCT3, ALDOA, STMN1, HSPA9, SRSF1, EXOSC9, EIF4G2, PRKDC, SUPT16H, VEPH1, ARF5, FTHL17, COLEC11, GOT2, SSB, HNRNPA3, HNRNPAB, RPS12, CACNG7, VDAC1, LCAT, BOD1L1, RPL27A, ABHD10, RPS25, RBBP4, LRRC40, PGK1, VCP, CBX1, PRDX6, DHX9, RPS13, MIF, AARS1, ANXA2, PRMT1, GNE, MOS, PATJ, PA2G4, NCOA5, ANKFN1, KBTBD3, ATP2B3, ELAVL1, HNRNPR, SLBP, PRDX1, TBCE, CHORDC1, ALDH2, FASN, LDHB, DSC1, RPSA, RPL30, PLS3, KHSRP, MATR3, HNRNPA0, MYBBP1A, MCM3, AVPR1A, GLO1, ATIC, SLC25A3, HSP90B1, CKB, RUVBL2, RPS27A, PARK7, EEF1B2, RPL12, RPS9, PSMD12, IPO5, EML6, RPL14, H2BC21, PTBP1, MTHFD1, DDX17, TPT1, RPS6, LYZ, PCNA, RPN2, HECTD4, TXN, HNRNPD, ATP5F1B, DYNC1H1, CCT5, CDC14A, NANS, GPI, EIF5AL1, NUDT5, NTN4, CERT1, NASP, SDHA, MAP2K2, EIF2S1, MYH10, SOS2, RPS8, PHB2, HNRNPA1, HSP90AA1, PCMT1, EIF3F, SRSF10, RPS4X, KIF27, ARHGEF17, RPS26, HRNR, PKM, FAU, HS3ST6, DNPH1, HNRNPF, IDH3G, NACA, CCT8, NME1-NME2, PSMA7, FKBP1A, RPL26L1, PSMA3, EEF2, ATP5F1A, HSPA8, ACTN1, ARCN1, TPI1, YWHAQ, ULK2, SLC30A3, GANAB, MRC1, GJA10, DDX60, PEA15, SSBP1, NPM1, GART, EIF3D, TMEM232, TAS2R45, SUMO2, DDX39A, SHROOM3, HSD17B4, YARS1, RCC2, TUFM, ECHS1, CANX, SNRPB, RPS2, EEF1G, TSN, RCN1, TPM3, HNRNPH3, NCAPG, ECPAS, ANP32A, HSPA5, DFFA, TSLIG3C, RPL5, UTY, H2AZ2, SCAF11, CRACD, PNP, SNRNP200, HSPD1, H3-3A, HNRNPM, EPB41, DNAJC8, CA2, RPL23A, CASP8, HNRNPK, FUS, EIF3G, CCT4, UBA1, PEBP1, SSRP1, CALM2, TCP1, SUB1, HNRNPL, TMPO, TMPRSS13, FH, RPL34, NONO, CSF2RB, PPIA, XRCC6, KPLCE, TPM4, OLA1

Column: 41467_2025_65547_MOESM8_ESM.xlsx-pcDNA3_1-CTRL3-Unnamed_3
Genes (282): HNRNPA3, IGK, HNRNPAB, HNRNPA0, HSP90AA1, NACA, CLTC, SPTAN1, BOD1L1, CCDC40, CANX, XPO1, TUBB, PRDX2, DSP, RPL13, RPL17, SNRPD2, DENND6A, PPP2R1B, AIF1L, TRAP1, IPO5, RPS20, SASH3, PSMC4, AK2, HPRT1, RHOBTB1, HBA2, SLC25A6, DNAJC8, VIM, GARS1, CLYBL, ZNF688, SPATA7, RAB11A, TOMM20, ECHS1, RPL27A, RUVBL1, AATF, SRSF1, SETSIP, PSAT1, TPT1, EIF4H, TUBB4A, RPLP2, ALDOA, VAT1, ALDH5A1, MAP4K1, FCRL3, CHORDC1, ATP5F1A, RPS8, TKT, UBQLN1, ZNF580, GAPDH, DYNC1H1, PLS3, RPL30, EIF2S3, DUT, H1-4, FLNA, HNRNPH3, NUMA1, DST, H4C11, PSMA5, PHB2, DIAPH2, SPTBN1, PRSS3, HNRNPD, ECH1, CCT2, EIF3G, PCBP1, EEF1G, ARF5, EEF1D, UCHL1, MAST4, TCP1, RPS3, HSPA5, TDRD12, MED21, HSPE1, SLC25A5, RCOR1, KIFC3, SSB, ENO1, GTF2I, RPS11, RPS23, VEPH1, MAGI1, TEX15, HMGB2, PRDX6, TPI1, CFL1, RPS2, DHX15, NCAPG, XRCC5, DEFA1, HNRNPC, GIPC2, VDAC2, LDHB, STIP1, PTCHD3, RPL7, ACIN1, AARS1, PIN4, EIF5A, PNISR, FKBP4, KIF3A, PITPNB, FBL, EEF1B2, ABHD10, MAGOHB, EIF4A3, RTRAF, RPL18, HADHA, KLK13, C8A, CCT8, ILF3, C1QL3, DDX3X, PSMA7, LDHA, CSK, RPS24, RPS25, ARG1, MDH1, TRIM28, ARHGEF17, DNAJC14, PKM, HNRNPM, UBA1, THEMIS2, STMN1, EPB41, RLIM, SRP68, RPS4X, SLC11A2, HSPD1, PCMT1, HSPA4, FKBP1A, PYGL, APOL1, PNP, PRKDC, HSP90AB1, KIF27, GNL3, SYNCRIP, RPL9, TSN, TRPC4AP, NPM1, OR2AK2, ALDH2, FSIP2, FBXL19, PCNA, NCOA5, HNRNPL, PSMD12, H2AZ1, EEF2, SF3B6, HS3ST6, H3-7, RPL14, FLG2, LYZ, DNM1L, H2BC12L, ALB, GNE, GJA10, AP4S1, LMNB1, ANP32A, CBX3, ENO3, PSMB4, ADGRL2, CDC14A, H2AC6, RPLP0, ACTG1, SSRP1, CAND1, NME1, TYW2, GLRX3, RPL23, HSPA8, SLC30A3, HNRNPK, LRPPRC, CA2, MDH2, PPA1, GAS2L2, HNRNPH1, CARMIL2, RPS14, PGAM1, SLC25A11, MAP2, CSF2RB, DSG1, CCT7, PGAP6, PTBP1, ANKHD1, MATR3, RPS26, ATIC, ETFA, DCD, RPL32, PSMB3, RPS17, KANK2, HNRNPA1, HNRNPA2B1, CKMT1A, DUSP28, CLPB, FKBP3, CCT6A, EML6, GOT2, CRACD, AURKAIP1, RPL12, NUCLEOLIN, CDK13, EIF2S1, EPB41L2, HINT1, NUDT5, DYNC2H1, ATP5F1B, HRNR, ACTG2, MRPS27, CDK4, PRMT1, PYCR1, TXN, RPS5, HSPA1B, HNRNPU, TSLIG3C, DPYS, RAN, PHB1, CCDC63, MYH10

Column: 41467_2025_65547_MOESM8_ESM.xlsx-BACE1_3_UTR_CE1-Unnamed_3; 41467_2025_65547_MOESM8_ESM.xlsx-BACE1_3_UTR_CE-cDNA-RBPs-Unnamed_1
Genes (250): IMPDH2, FANCE, DHX9, KIF18B, MAST4, KCTD8, NCAPG, DENND6A, ABHD10, AIF1L, KATNAL2, CBX5, LMO1, SERBP1, TUFM, ECHS1, TOPAZ1, ENO1, RPL12, LYZ, ST3GAL3, RYR3, RPS13, SRSF1, DPYSL5, RPL14, ZNF512, RIMBP3C, PSMB3, TTN, EIF3I, HSPA5, PLS3, CLTC, TRIM28, RPL36A, PCBP2, NUTF2, PGAM1, TSN, EIF5A, RCOR1, HNRNPA1, DAAM1, ILF2, MRTFB, RPL4, HS3ST6, AK2, TNIP2, MRPL37, SPEN, H4C11, TRMT6, STAU1, RPL13A, TSLIG3C, HSD17B12, PCNA, SSB, RTRAF, ADHFE1, DUT, MYO9A, CCT2, EEF1A1, GART, PRSS3, CSF2RB, CDK13, CCT5, KANK2, FXR1, PARP1, ZNF415, SLC30A3, CEP89, GNPTAB, CCDC25, RCC2, SLTM, UMPS, SLC25A5, HRNR, RPL6, RPL23A, PAFAH1B2, SLC11A2, ZCCHC2, KIF27, UBA1, NOM1, IPO7, DPY30, KLK13, SLC25A6, NELFB, CBX3, MYO15A, RPS3A, BAZ1A, GNB5, IRAG2, HNRNPK, TXN, TCP1, PFN1, SPTAN1, ECPAS, LDHB, RPL10A, SRP9, FKBP1A, PSMD12, TAF1B, MYH10, ARHGEF5, IGF2BP3, PCLO, RAB5A, RPS23, RACK1, DSG1, IPO5, MAT2A, EXOSC7, RPL24, MTOR, HNRNPA0, PRMT1, ELAVL3, NUDT5, HSP90AA1, SASH3, RPL27A, VEPH1, DNM1L, AHCYL1, C1QL3, RPS2, XRCC5, PHGDH, MDH1, PABPN1, FBL, PRDX2, EEF1B2, PCDH1, PCCA, UNC13B, PPA1, TPI1, SSRP1, RPS7, HNRNPF, CKB, CFL1, HNRNPA3, ACAD8, EIF3G, HNRNPUL1, YBX1, PLEKHH1, PKP1, HSPD1, CDC14A, GCN1, MROH7, S100A8, HNRNPC, ARHGEF17, TUBA1A, HSPA1B, AP4S1, GCNT7, ABCA2, TTC12, H2BC9, ARG1, H2AC20, RPS11, PDS5A, ACTG1, RPL22, LAMA2, SUPT16H, LMNB1, RPS19, COL6A3, ZNF800, CDY2B, HSPA8, RASAL1, WDR87, TRAP1, RPS14, RPL23, RPLP2, HNRNPA2B1, HINT1, HBA1, PLAA, BRAF, MTHFD1, EEF1G, AVPR1A, DSP, LUZP1, NUCB2, RPS6, RPS18, DDX39B, DCD, SH3YL1, YWHAZ, EXOSC3, MATR3, RPS4X, SRP14, RPS9, HNRNPH1, IRGQ, NCOA5, RPS20, MOS, TFAM, RLIM, CTNNBL1, XRCC6, ARF3, ELOA, RPS15A, RPS25, SEPTIN9, HADHA, C3orf85, PRPF19, NSUN2, HLA-B, GJA10, ATP5F1B, ATP5F1A, PTBP1, PEA15, ALB, APRT, TMEM237, SNRPA, HNRNPM, G3BP2

Column: 41467_2025_65547_MOESM8_ESM.xlsx-BACE1_3_UTR_CE2-Unnamed_3; 41467_2025_65547_MOESM8_ESM.xlsx-BACE1_3_UTR_CE-cDNA-RBPs-Unnamed_2
Genes (213): RCC2, RPL24, CDC14A, IGF2BP3, GLRX3, SLC25A5, HNRNPA2B1, HNRNPA1, ATP5F1A, DPYSL5, RPS7, LAMA2, MTHFD1, MAJIN, JUP, MYO9A, RPS2, STX4, AUTS2, PRSS3, GNE, EIF5A, ARHGEF17, EEF2, RAN, SRP68, RRBP1, GCNT7, CBX5, PTH1R, ATP5F1B, RPL23A, MDH1, LYZ, PHGDH, ECHS1, GAPDH, FANCE, RTRAF, EML6, RPS11, DRC1, F12, RCOR1, SRP9, CKB, GJA10, TTC12, PRDX6, LMO1, ATXN10, PRMT1, HNRNPA3, IMPDH2, ATIC, SRSF1, RNH1, RPL31, HSPA1B, RPS6, KCNMA1, RPL27A, HNRNPC, PHB1, BRAF, HNRNPD, RAVER1, UBA1, ALB, IPO5, EEF1B2, KBTBD3, CLTC, CIRBP, CRACD, CSK, HSPA9, ALDOA, IPO8, TUFM, RPS15A, MYO15A, SORCS3, TYW2, SNRPB, TEKT2, TTLL5, STAU1, VAT1, PSAT1, DHX30, FBXO22, AVPR1A, MAST4, ABHD10, SYNCRIP, GART, PDHA1, HERC2, TUBA1A, GSS, PCBP3, USP9X, TFAM, COLEC11, PPIA, H1-4, PRKDC, LDHB, SLX4IP, HNRNPA0, TTN, NRXN1, DSP, ITSN2, MATR3, H2AC14, ILF2, RPL14, NCAPG, FBXL19, WDR1, RPL9, SLC30A3, RPL29, FOLH1, RPS25, ADAD2, MRTFB, C3orf85, SHROOM3, RPLP0, PCLO, HS3ST6, H3-4, SPICE1, RPL19, UBC, HSPA8, ADGRL2, KLHDC7A, DSG1, HNRNPAB, FXR2, DCD, CSF2RB, H4C1, PCCA, SART3, CBX1, LBX2, CIMAP1C, HSPD1, MGA, RPS9, HNRNPU, VEPH1, RPL12, RPS3A, TAF1B, SLC6A6, PTBP1, PDCD6IP, RPL17, TNIP2, PCDH15, FAU, H2BC5, PSMB3, MADD, SSB, KANK2, PCDHGA11, SLTM, HNRNPM, AK2, C1QBP, CCT2, TSLIG3C, SPATA7, ARHGAP5, HRNR, HSP90AA1, CTNNBL1, RPS15, PLEKHH1, TXN, ACTA1, PKM, SDHB, ACTB, RPS26, FAM120C, ELAVL4, AHSG, RPL26L1, ARMC6, KLK13, KIF27, PPFIBP2, AHCY, PYCR1, ENO1, PDXK, ELOA, RPS14, TRMT6, CHRDL2, PARP1, RPL10A, DDX39B, CSE1L, NAA25

Column: 41467_2025_65547_MOESM8_ESM.xlsx-BACE1_3_UTR_CE3-Unnamed_3; 41467_2025_65547_MOESM8_ESM.xlsx-BACE1_3_UTR_CE-cDNA-RBPs-Unnamed_3
Genes (197): JUNB, PKM, LDHB, RAN, RSPRY1, PRPS2, NUCLEOLIN, NAA16, MGA, SLC25A5, TSLIG3C, FXR1, CFL1, ACTA1, H2BC15, SF3B6, MATR3, HNRNPA1, HEATR1, PRDX2, SOD1, HSPD1, HPRT1, ZNF566, BRAF, UBA3, GNE, DSG1, TAF1B, VDAC2, POF1B, RTRAF, UNC13B, MOS, RPS6, PEA15, PTBP1, SPATA32, HS3ST6, SNRPA, AARS1, NCOA5, CSF2RB, SHROOM3, XPO1, LYZ, PDHB, MRPS9, KMT2D, AHSG, UBA1, SRSF1, SUPT16H, TRAP1, ABCA2, IGF2BP3, RRBP1, TXN, RPS13, IPO7, HLA-DRB1, RPL10A, RPS3, GJA10, CNTNAP4, CTNNBL1, HNRNPD, CDK2, GAPDH, GLRX3, SSB, ABHD10, CHORDC1, SRP54, DST, RPS11, HSPA5, ELAVL4, FANCE, HNRNPM, SRP14, DHX9, MAN2C1, ARG1, TPI1, RPL23A, PDCD6IP, ZDBF2, MLPH, CLTC, FMN1, RPS15A, PCBP2, ANK2, ATXN3, PRSS3, RPS25, EEF1B2, RPS3A, DDX46, EIF5A, RLIM, ILF2, LMO1, MAST3, SLC30A3, RPL6, VEPH1, HNRNPK, MPND, AR, PTGES3, PLEKHH1, RPL24, AK2, STX11, HEATR5B, PRDX6, PGAM1, TUBB3, DIAPH2, SSRP1, RPS14, TRMT6, DDX4, HSPA8, ENO1, FBN3, DSC1, CSE1L, SF1, C1QL3, PAFAH1B2, PRMT1, RPL31, GART, PSMB3, RMND1, RNH1, IRGQ, HNRNPA3, RPS26, PKP1, TP53, RUVBL1, UBC, TYW2, H4C11, HSP90AB1, RPL23, SSBP1, YBX1, CCDC158, DCD, MRPL37, AVPR1A, SRPK2, TNIK, RPL12, RPS2, MYLK, ELOA, IQGAP1, G3BP2, RCC2, PHB1, CLYBL, HLA-B, FAU, DSP, SLC6A6, CRAMP1, RPL17, PCCA, CBX5, RPS7, HRNR, ATP5F1A, ARHGEF17, MRTFB, PLS3, HNRNPDL, LUZP1, CIT, RPSA, SERBP1, HNRNPU, CKB, ALDOA, PARP1, H2AC21, FLG, H1-2, DRD1, ARF5, CCDC71, EPB41

Column: 41467_2025_65547_MOESM8_ESM.xlsx-BACE1_3_UTR_CE-cDNA-RBPs-Unnamed_0
Genes (859): PTMS, NBEA, EIF3F, ENO1, RAP1B, ZNF609, RPL6, FLNA, TPM4, PPA1, STOML2, SSRP1, COX6C, GNB2, HSPA1A, C1QL3, RPL22, CEP131, RPS19, RPL14, PPIB, CCT7, C8A, GCNT7, BZW1, HS3ST6, ANXA2, PGK1, PEBP1, DNPH1, SYNCRIP, CSK, TLN1, GRHPR, GNL3, ST13, ALDH18A1, HNRNPU, GTF2I, MRPS27, PSMA6, GDI2, MBNL1, BDH2, SNRPD2, PLEKHA7, RPL26, NASP, AHCY, NDUFAF7, KIF3A, PRDX4, HSD17B10, PRDX6, PSMB4, CHORDC1, MAT2A, TIMCC, ALB, PAICS, DLG5, UBE2M, PSMD11, RPL36, PGM1, XRCC5, H4C11, LRRC40, CAND1, MAP2, CS, LYZ, KLK13, LETM1, PHB1, HNRNPH1, ANP32B, CCDC180, CACNG7, MDH2, ALDH9A1, DHX15, SUPT16H, TOMM20, RPL28, H2BC21, MYL6, DNAJC14, H2AC15, TYW2, CENPV, EIF3H, RCOR1, RPH3AL, ANP32A, PYCR2, RPL12, FBXL19, TIMM13, DDX6, RPLP0, ACTG2, LRP6, VCP, TOP2A, MRPL12, ARRB1, UBE2D3, HBA1, CSE1L, XRCC6, PSMA4, RALGAPA2, EIF5AL1, ANKHD1, PTPA, EIF4A3, CFAP46, RPS17, HNRNPA2B1, TAS2R45, ACTR1A, ETFA, EIF1AX, RNPS1, DPYS, RPA2, PRKDC, SRP14, BOD1L1, DARS1, LRPPRC, ANKS4B, CFAP47, PSAT1, CASP8, COPA, UTRN, RHOBTB1, PEA15, SEPTIN7, ADAR, PCBP3, PNISR, VPS29, TPR, PSMD12, IPO5, DHX9, HNRNPA0, SLBP, RPS3, ZNF334, UBA1, ANXA5, PABPN1, KIFC3, RMND1, AATF, HNRNPH3, SPTBN1, RAC2, LDHA, SF3B2, MTHFD1, RAB1B, ATP2A1, PSPH, DDX5, CEBPZOS, UBQLN1, DBI, FOXK2, MIF, YBX1, UBE2L3, PRPS1, SNX6, HNRNPF, KANK2, NCOA5, CBX3, CCDC63, ELAVL1, DFFA, DUSP28, DNHD1, RPS16, MAGI1, PSMC4, TEX15, BCLAF1, CCKBR, RPL37A, XIRP1, RPS28, PDHA1, RPS2, UBE2N, RPS6, RPS14, PIN1, AVIL, SRSF3, ATP11C, ATP5PO, APOL1, TAF1B, HADHB, RPL11, PFN1, FARSA, PGAP6, YWHAG, SRSF9, RAB11A, PRPF8, HSPA1B, PRPF40A, RPS11, LMNA, RBBP7, ZNF26, MYH10, SORD, CCT6A, HARS1, HNRNPAB, CEP152, SPTAN1, UQCRC1, RPL26L1, GLO1, LMNB2, TMEM63C, PSMD14, FAU, HNRNPA3, EIF3A, SNRPB, GOT2, RPL24, FKBP3, FAM50B, RPL10A, RPL35A, MLPH, SLC25A6, SNRPD1, SRSF4, SLC11A2, CCT8, OLA1, ATP5F1A, RANGAP1, RPL15, EPB41, MAST4, ATG16L1, RUVBL2, TUBAL3, H2BC12L, GDI1, LDHB, PLCZ1, COX6B1, HNRNPC, BTF3L4, CHMP5, SLC25A20, THEMIS2, STMN1, HSPA8, MRC1, DDX60, DENND6A, DSP, SNRPD3, SPTBN5, EIF3L, USP15, USP39, KBTBD3, EIF4G2, CTH, LUC7L2, GNE, ACTN4, CALM2, DDT, RPS4X, CANX, H2AZ2, RPS21, AMBP, PATJ, DDX1, PSMB6, MAGOHB, PRKAR2B, NANS, RPS15A, ODAD4, NONO, CDC14A, ACTN1, EML6, MCM5, ATAD3A, TIMP4, ADGRL2, ABCE1, XPO1, S100A8, FMR1, SNU13, PSMC5, RBBP4, SLC30A3, ANKFN1, EIF2S1, DNM1L, PDIA4, ETV2, RCC2, ZNF688, DSG1, PSMD10, TUBB4B, DNAJA2, TUBA1B, H2BC15, PSMA3, RPRD1B, RPLP2, RPS13, RAPGEF2, NTN4, TMEM200C, ATP1A1, GPI, STIP1, HNRNPM, AHSG, VDAC1, CDY2B, HSPD1, CA2, PSMA2, FUS, GLRX3, RPL7, EIF5A, CPSF6, MED21, ATP2B1, H1-4, DEFA1, RPL19, RPL29, TMEM232, GJA10, RPS9, FTHL17, GANAB, SOS2, FUBP1, CDC37, SLC45A4, ERH, RPL10, PSIP1, VDAC3, HSPA5, IMPDH2, PA2G4, DSTN, MACROH2A1, C1QBP, TNPO2, DYNC1H1, NACA, RPL18, ALDH7A1, AVPR1A, YARS1, SLC25A11, RAD9B, WDR48, RPL23, NAP1L1, RPLP1, HNRNPD, RPS24, PPFIA1, DNAJC8, P4HB, IARS1, TRMT61B, DLAT, G3BP2, SMC4, SNRNP200, RPS20, NME1-NME2, LONP1, MAPK1, MCM3, DST, SDHA, ALDH2, EEF1D, DGKK, EIF4G1, RNPEP, PRSS3, PHPT1, SERPINH1, GAS2L2, EIF4EBP2, SSH1, PARK7, EIF3B, SNRPB2, H2AC6, EXOSC9, SRM, RPL27, IMPA1, YWHAH, SBDS, ILF3, HSPA4, EIF3D, TRPM3, PABPC1, NUTF2, SPATA7, TAF15, TTN, H2BC17, CAD, GGCT, CIRBP, PTBP1, TMPO, SUMO3, PYCR1, NAA50, ACIN1, ANP32E, ZZZ3, FKBP4, SOD1, TSLIG3C, TCP1, NPHP1, RPL13A, HSP90AA1, RPS26, EXOC3L4, KDM1B, VDAC2, PSMC1, PGAM1, ETFB, USP32, SFPQ, COX17, RCC1, EEF2, RPSA, DGKD, ACTR3, SNRPC, MSN, RPL7A, RPL34, OR2AK2, EIF2S3B, CLPP, DNAJA4, GIPC2, EZR, RPL3, MDH1, MAGOH, LMNB1, IGK, SRSF1, HBA2, ARF5, PSMB7, SLC7A11, SLC25A3, PSMA7, FEN1, PDIA3, MCM7, H2AZ1, ARG1, PTCHD3, SFXN1, CDK4, CCT3, ILF2, NIPBL, FH, HSP90B1, SARS1, DDX20, RPS23, COX4I1, EIF2AK2, A2M, RPS27, ACTC1, HADHA, HSPA6, CKMT1A, EIF4G3, CCT5, H1-2, SAE1, CAPZB, RBM14, NCAPG, TMPRSS13, ENO3, TRIM75, NOP56, NUCB2, EEF1G, UBE2K, TXN, LAMA1, RPL27A, NTPCR, ARHGEF17, TGM3, SUB1, HNRNPR, SF3A1, PMP2, EWSR1, ARF4, SNRPF, MIA2, PRPF19, RPL39, RPN1, SUMO1, PPIA, YWHAQ, RIMKLB, APEX1, CBX5, DEK, MYH14, TUFM, SET, NUMA1, RAB5C, LAP3, SNRPG, CARM1, IDH3G, H3-7, SCN8A, FASN, UCHL1, ECH1, HSPE1, TPM3, GPC2, RPL23A, ABHD10, CKB, TTC3, SETSIP, APRT, PHGDH, RPS5, SRSF2, FCRL3, MSH2, ACTG1, CUL4B, CTTN, NME1, HINT1, VAT1, MYG1, DCTPP1, PTPRB, MCTS1, PTPRQ, HECTD4, HSP90AB1, NIPSNAP1, EIF2S3, KPLCE, RTRAF, H1-10, SF3A2, TSN, PKP1, NPM1, CRACD, EPM2A, SRSF10, PLIN3, YWHAZ, MNMIP1, STK25, ECPAS, CALM3, RPL36A-HNRNPH2, U2AF2, SHROOM3, PSMC6, PPP6R3, EIF6, RPS3A, HNRNPDL, ARF1, NUDC, TARDBP, TBCA, BOLA2B, EEF1A1, DLD, UBA2, G2E3, DIS3, H3-3B, PGD, ZFC3H1, GSS, FLG2, SUMO2, SSBP1, SEPTIN9, RPS7, PDCD5, FABP5, COLEC11, TCF7L2, EPB41L2, ESCO2, NUDT5, ALDOA, ADSS2, VCL, CSAD, SAR1B, H1-0, TRPC4AP, ACAT1, RUVBL1, AARS1, CLTA, YWHAB, PHB2, GART, PLS3, PITPNB, DDX39A, RLIM, CALU, JUP, CDK13, ATP2B3, HNRNPUL1, HYPK, RPS12, ZNF580, JPT1, CLPB, ACLY, ZFHX2, TRIM28, ALDH5A1, TMED9, RARS1, NTF3, RPL30, MAP4, EEF1B2, SHMT2, RPS8, EIF3C, MAPRE1, RBMX, NUCLEOLIN, EIF3G, RANBP1, DSC1, HMGN1, RDX, PGAM5, SRP68, CCT4, H4C1, ULK2, TDRD12, ATP5F1B, DIAPH2, MATR3, PEDS1-UBE2V1, RPS25, CBR1, DDX3Y, RPL13, PNP, PSMB3, SRSF8, PPP1CC, IGF2BP1, DDX3X, TPT1, HAT1, COX5A, FSIP2, MAP4K1, NAE1, RAN, FLNC, SAFB, AK2, MYBBP1A, PPP2R1B, METAP1, AIF1L, SMC1A, PSRC1, TRAPPC9, HSPA9, PFKL, TAGLN2, RCN1, GAPDH, PKM, CLYBL, PCMT1, TKT, GARS1, PRDX2, GSTP1, RPL9, ITIH2, RAB7A, RPL5, RPL32, PDIA6, MAP2K2, RPS27A, HNRNPA1, TCEA1, DCD, CABLES1, PYGL, CLTC, HNRNPK, SPICE1, PRMT1, NAMPT, HPRT1, RBM39, PPP1CB, MARCKS, HMGB2, PTGES3, KIF27, PIN4, SERBP1, PRDX5, DUT, CCDC40, PCNA, CCT2, SASH3, RPN2, MARCKSL1, PSPC1, NOS1, LCAT, CBX1, PSMA5, RBFOX2, NAXE, NDUFS1, RACK1, ECHS1, TBCE, SCAF11, DYNC2H1, PCBP1, CDK1, TMSB10, PRDX1, EIF4H, FKBP1A, ARCN1, CERT1, SF3B6, EIF3M, MAGEB2, CARMIL2, TUBB4A, DDX17, ATIC, TUBB, MT-ND5, ARHGDIA, RPS18, USP5, RFC2, PPM1G, KHSRP, TRAP1, MYH9, CFL1, VIM, PDCD6IP, HRNR, NRXN3, HNRNPL, H3-3A, VEPH1, SLC25A5, MOS, FAT3, SSB, G3BP1, TAS2R42, RBM8A, CSF2RB, AURKAIP1, SRRT, ESD, UTY, SACS, ANXA6, TPI1, LSM7, GNB4, THRAP3, GCN1, AP4S1, SF3B1, WDR82, HSD17B4, EIF3I, FBL, GALNT13, SRP72, ETF1, RPL17
